Source: Rummagene, which extracts columns of genes from supplementary tables. Genes are given as human symbols even where the study used another organism, and not in the table's order.

Genes (6): FLT1 FLT4 KDR VEGFA VEGFB VEGFC
Column: pyu095.nxml--Gene
Caption: (ZT1), VEGFB (P=.007) peaking at night (ZT18), and VEGFC (P=.005) peaking at dawn (ZT23) (**Table 2a**)  Characterization of VEGF and VEGFR Expression in the Mouse BLA. (a) Comparison of cosinor analysis of the cyclic expression of vascular endothelial growth factor VEGFA, VEGFB, and VEGFC in basolateral amygdala (BLA) tissue (total of n = 52 for control and n = 26 for anhedonic mice). P values < .05 denote a statistically significant cosinor analysis fitted curve, indicating diurnally rhythmic gene expression. (b) Peak time, trough, and amplitude of VEGFs exhibiting diurnally rhythmic gene expression in the mouse BLA. 2aControlVEGFAVEGFBVEGFCVEGFR1VEGFR2VEGFR3

Paper: PMC4376549
